Paper: PMC11304008
Gene lists read by software from the paper's tables and supplementary files (Rummagene). Names were converted to human gene symbols, whatever the organism studied; row order is not kept.

Column: fimmu-15-1443366.nxml-Table_1-Chemokine
Genes (10): CCL7, CCR2, CXCL1, CXCL10, CXCL12, CXCL8, CXCR1, CXCR2, CXCR3, CXCR4

Column: fimmu-15-1443366.nxml-Table_2-Targeted_Chomokine
Genes (8): CCL19, CCL21, CCR4, CCR8, CX3CR1, CXCL12, CXCR4, CXCR5
